Gene lists read by software from the paper's tables and supplementary files (Rummagene). Names were converted to human gene symbols, whatever the organism studied; row order is not kept.

Genes (10): ACTB, ATG5, BECN1, CTNNB1, GAPDH, MAP1LC3A, MYC, NES, SOX1, SOX2
Column: jcm-11-02709.nxml--Gene
Caption: ATG5, BECN1, LC3, CTNNB, and MYC were detected. The primer sequences are shown in **Table 1**  Quantitative real-time polymerase chain reaction primer sequencesGAPDHACTBATG5BECN1LC3CTNNBMYCNESSOX2SOX1

Paper: PMC9145659
